Paper: PMC5520494
Source: Rummagene, which extracts columns of genes from supplementary tables. Genes are given as human symbols even where the study used another organism, and not in the table's order.

Column: oncsis201717x3.docx-0-Gene
Caption: Click here for additional data file
Genes (5): FGFR1, MET, SNAI1, SNAI2, ZEB1
